Paper: PMC10892575
Gene lists read by software from the paper's tables and supplementary files (Rummagene). Names were converted to human gene symbols, whatever the organism studied; row order is not kept.

Column: pathogens-13-00173.nxml-Table_2-Unnamed_0
Genes (13): IL13 IL17A CCL11 IL7 CXCL10 TNF IL6 CCL5 CSF3 VEGFA IL10 IL6R CCL2
